Paper: PMC11243534
Source: Rummagene, which extracts columns of genes from supplementary tables. Genes are given as human symbols even where the study used another organism, and not in the table's order.

Column: materials-17-03291.nxml-Table_5-Criterion_No
Genes (10): C12orf57, C2, C3, C4A, C5, C6, C7, C9, PLAC8, SUPT20H
